Paper: PMC10214471
Source: Rummagene, which extracts columns of genes from supplementary tables. Genes are given as human symbols even where the study used another organism, and not in the table's order.

Column: mmc3.xls-Table_S2-Table_S2_Results_of_oPOSSUM_ver_3_0_single_site_analysis_Related_to_Figure_4
Caption: region sequence data to search for nuclear factors that commonly regulate the 15 PCGs (**Table S2**)  Table S2. Results of oPOSSUM ver.3.0 single site analysis, related to Figure 4Over-representation of predicted transcription factor binding sites (TFBS) in gene promoters and proximal 5′ regulatory regions (±5000 bp from TSS) of 15 genes with expression patterns negatively correlated with LINC00881
Genes (64): ARID3A, CEBPA, CREB1, CTCF, E2F1, EBF1, ELF5, ELK1, ELK4, ESR1, ESR2, FEV, FOXA1, FOXD1, FOXF2, FOXI1, FOXO3, GABPA, HINFP, HLF, HNF1A, HNF1B, HNF4A, HOXA5, INSM1, IRF1, IRF2, JUN, MAX, MEF2A, NFATC2, NFE2L2, NFIL3, NFKB1, NFYA, NHLH1, NKX3-1, NR2F1, NR3C1, NR4A2, PBX1, PLAG1, PPARG, REL, RELA, REST, RREB1, RUNX1, SOX9, SP1, SPI1, SPIB, SRF, SRY, STAT1, TBP, TBXT, TEAD1, TF, TP53, USF1, YY1, ZEB1, ZNF354C
